Paper: PMC7756188
Gene lists read by software from the paper's tables and supplementary files (Rummagene). Names were converted to human gene symbols, whatever the organism studied; row order is not kept.

Column: v1.xml-TABLE_II-Mapped_gene
Genes (6): CC2D2A, DOCK6, KIF26B, KIF5C, PDZK1, TMEM132D
